Paper: PMC13575227
Gene lists read by software from the paper's tables and supplementary files (Rummagene). Names were converted to human gene symbols, whatever the organism studied; row order is not kept.

Column: v1.xml-Table_1-Class
Genes (7): HDAC9, HDAC7, HDAC10, HDAC8, HDAC2, HDAC3, HDAC5
